Paper: PMC12267736
Gene lists read by software from the paper's tables and supplementary files (Rummagene). Names were converted to human gene symbols, whatever the organism studied; row order is not kept.

Column: 41598_2025_Article_10748.nxml-Table_1-Compounds; 41598_2025_Article_10748.nxml-Table_3-Compounds; 41598_2025_10748_MOESM1_ESM.docx-9-PPHR; 41598_2025_10748_MOESM1_ESM.docx-10-Compounds; 41598_2025_10748_MOESM1_ESM.docx-11-Compounds; and 2 more
Genes (5): SMAD9, CAPNS1, KCNK3, ATP13A3, BMPR2
